Source: Rummagene, which extracts columns of genes from supplementary tables. Genes are given as human symbols even where the study used another organism, and not in the table's order.

Genes (24): ACTBL2, AKR1B10, ALDOA, CISD2, FUS, GOT2, HIGD2A, HSPE1, KPNA2, KRT2, KRT7, NUDT5, PFKP, PSMA6, RAB11B, RPL3, RPL6, RPS20, TARS1, TKT, TMSB4X, TUBA1B, YWHAQ, YWHAZ
Column: CTM2-16-e70796-s009.xlsx-site_analysis-PG_Genes

Genes (15): ACTB, ACTN4, AKR1B10, ANXA5, ARHGDIA, EEF1A1, HSPE1, KRT10, KRT7, KRT8, NME2, PKM, PRDX1, RPS21, TUBA4A
Column: CTM2-16-e70796-s010.xlsx-site_analysis-PG_Genes

Paper: PMC13551091
